Paper: PMC9050736
Source: Rummagene, which extracts columns of genes from supplementary tables. Genes are given as human symbols even where the study used another organism, and not in the table's order.

Column: 41467_2022_29967_MOESM3_ESM.xlsx-Sheet1-Unnamed_2
Caption: somitoids, we barcoded the somitoids that were created with 5 µM, 7 µM, and **1**  Supplementary Data 1
Genes (19): LIX1, PSMA7, BTG1, GPC3, PRSS23, PFN1, SFRP1, SFRP2, NEFM, SOX4, NME2, FLRT2, LAMB1, VAMP8, MSMO1, KIF21A, NOVA1, CSRP2, COX7A2

Column: 41467_2022_29967_MOESM3_ESM.xlsx-Sheet1-Unnamed_3
Caption: somitoids, we barcoded the somitoids that were created with 5 µM, 7 µM, and **1**  Supplementary Data 1
Genes (16): SMOC1, S100A11, CD164, CAMK2N1, OAF, HES5, ATP5MC3, PRTG, PDPN, FOXD1, DACH1, TLE4, TMSB10, ID4, MXRA8, PCDH18

Column: 41467_2022_29967_MOESM3_ESM.xlsx-Sheet1-Unnamed_4
Caption: somitoids, we barcoded the somitoids that were created with 5 µM, 7 µM, and **1**  Supplementary Data 1
Genes (16): SRGAP3, PLP1, HSP90AB1, TXN, BST2, FZD7, PTPRZ1, RIPPLY1, PABPC1, UNCX, CADM1, LHFPL6, SOX21, MAP1B, MICOS10, MAPK10

Column: 41467_2022_29967_MOESM3_ESM.xlsx-Sheet1-Unnamed_5
Caption: somitoids, we barcoded the somitoids that were created with 5 µM, 7 µM, and **1**  Supplementary Data 1
Genes (18): C1QBP, BASP1, SALL2, IFI16, TMEM47, GSTO1, MYC, ZBTB16, NRN1, FABP7, RFX4, FGF18, NTRK2, SPARC, PARK7, GYPC, POU3F2, KLHDC8A

Column: 41467_2022_29967_MOESM3_ESM.xlsx-Sheet1-Unnamed_6
Caption: somitoids, we barcoded the somitoids that were created with 5 µM, 7 µM, and **1**  Supplementary Data 1
Genes (16): PCOLCE, PALLD, RAB34, TCF15, GPM6B, LAPTM4A, IFT57, RGMA, PRDX1, CD81, RBMS1, COTL1, MEOX1, ATP5PF, IRX5, CEMIP2

Column: 41467_2022_29967_MOESM3_ESM.xlsx-Sheet1-Unnamed_7
Caption: somitoids, we barcoded the somitoids that were created with 5 µM, 7 µM, and **1**  Supplementary Data 1
Genes (17): ZFP36L1, SEC61B, HAPLN3, SIX1, FGF13, TUBA1A, RND2, PHLDA1, CTNND2, FZD2, NPM3, PEG10, IRX2, FGFBP3, RTN3, PDGFRA, CLTA

Column: 41467_2022_29967_MOESM3_ESM.xlsx-Sheet1-Unnamed_8
Caption: somitoids, we barcoded the somitoids that were created with 5 µM, 7 µM, and **1**  Supplementary Data 1
Genes (18): COL1A2, FAT3, FSCN1, LGR4, GNAI2, ARHGAP10, SOX3, SEPTIN6, DPYSL3, PCDH8, AOPEP, LEF1, NRXN1, SOX2, NPM1, IL17RD, RGS20, YBX3

Column: 41467_2022_29967_MOESM3_ESM.xlsx-Sheet1-Unnamed_9
Caption: somitoids, we barcoded the somitoids that were created with 5 µM, 7 µM, and **1**  Supplementary Data 1
Genes (16): TUBB2B, PPP1R14B, MYLIP, IFITM2, TWIST1, SLC2A1, ELAVL4, CD47, NR2F6, GLUL, TMEFF1, CDK6, LAPTM4B, VIM, HMGN1, PAX3

Column: 41467_2022_29967_MOESM3_ESM.xlsx-Sheet1-Unnamed_10
Caption: somitoids, we barcoded the somitoids that were created with 5 µM, 7 µM, and **1**  Supplementary Data 1
Genes (17): UQCRH, MGAT5, ETS1, PPIB, RNF130, NEFL, ID2, FAM181A, RHOBTB3, SCUBE2, TTYH1, COL2A1, ASXL3, PROX1, FHL1, CKB, FOXC2

Column: 41467_2022_29967_MOESM3_ESM.xlsx-Sheet1-Unnamed_11
Caption: somitoids, we barcoded the somitoids that were created with 5 µM, 7 µM, and **1**  Supplementary Data 1
Genes (17): FOXC1, SOX1, HSPD1, NDUFS5, LMO3, FZD3, ARL4C, SEPTIN11, PAX6, POMP, GMDS, BGN, TOX3, CCDC160, SNCG, HMGA2, CELF2

Column: 41467_2022_29967_MOESM3_ESM.xlsx-Sheet1-Unnamed_12
Caption: somitoids, we barcoded the somitoids that were created with 5 µM, 7 µM, and **1**  Supplementary Data 1
Genes (18): ALCAM, TMSB15A, DTX4, SPON1, CALM2, RHOC, MORF4L1, SPRY1, METRN, SERPINF1, LRIG1, FMOD, NME1, IRX3, HAPLN1, SOX11, TXNDC17, ITM2A
